Paper: PMC12595852
Source: Rummagene, which extracts columns of genes from supplementary tables. Genes are given as human symbols even where the study used another organism, and not in the table's order.

Column: 12964_2025_2488_MOESM1_ESM.docx-2-Antibody
Genes (6): FLT1, KDR, VEGFA, CTNNB1, WNT3A, PIGF
